Paper: PMC13666832
Gene lists read by software from the paper's tables and supplementary files (Rummagene). Names were converted to human gene symbols, whatever the organism studied; row order is not kept.

Column: mmc3.xlsx-Suppl_Table_S2-Unnamed_7
Genes (884): ABCG4 ABHD11 ABHD14B ABHD16A ABHD17A ABHD8 ABI2 ACER3 ACP1 ACSL1 ACTN1 ACTR1B ACTR2 ADGRB3 ADGRL3 ADRA2C AGAP2 AGFG2 AGK AGPS AKT1S1 AKT3 ALB ALG1 ALG13 ALG1L2 ALG6 AMPD2 ANKRD13B ANKRD16 ANKRD17 ANKRD28 ANKRD31 AP1AR AP1G2 AP1S1 AP3S1 APBA3 APEX1 APH1A ARCN1 ARF5 ARGLU1 ARHGAP12 ARHGAP23 ARHGAP33 ARHGEF33 ARHGEF9 ARID4B ARIH1 ARL14EP ARL16 ARL8A ARMCX3 ARPC4 ARPC5 ARSA ASB6 ASCC3 ATF2 ATG10 ATOH7 ATP11B ATP2C1 ATP6V0C ATP6V1B2 ATP6V1H ATR ATRAID ATXN7L2 B4GALNT4 BABAM1 BABAM2 BAG4 BANF2 BBC3 BBS5 BCAN BCAS2 BEND3 BET1L BHLHE40 BKGD BLOC1S2 BORCS8 BRAF BRCC3 BRF2 BSG BTBD10 BTF3L4 BTG2 C12orf57 C18orf32 C1QTNF12 C1orf122 C1orf53 C5orf15 CA7 CACNA2D1 CACNB2 CADM2 CADPS2 CALM2 CALY CAMKV CAPRIN2 CAPZA2 CARF CBFB CBX3 CBX6 CBX7 CBX8 CCAR1 CCDC112 CCDC178 CCDC88A CCK CCL17 CCN3 CCNG2 CCNQ CD2AP CD320 CDIP1 CDK17 CDK5RAP3 CDK7 CDK9 CDKL2 CDKL5 CEBPB CEBPD CEBPG CEBPZ CELF3 CENPC CENPV CEP128 CEP170 CEP85L CEPT1 CETN3 CFAP20 CFL1 CHERP CHFR CHKB CHM CHRD CHST1 CHURC1 CIART CINP CIRBP CISD1 CLCN2 CLOCK CNEP1R1 CNIH2 CNKSR2 CNOT4 CNOT6L CNPY2 CNTLN CNTNAP2 COG5 COMMD3 COP1 COPS7A COQ3 CORO1C CORO2A COX19 CPEB1 CPEB3 CPEB4 CPNE7 CPNE8 CPOX CPSF6 CSDE1 CSF2RA CSMD3 CSNK1G3 CSTF2 CTTNBP2 CTXN1 CYFIP1 CYLD DALRD3 DAZAP2 DBNDD2 DBP DCLK1 DDB2 DDX20 DENND4A DENND5B DFFB DGKZ DHRS7 DIPK2A DLD DLGAP1 DMD DNAJB5 DOK6 DPH6 DPM2 DRAP1 DTX3 DUSP6 DZIP3 EAF2 ECHDC2 EFNB3 EGR4 EIF3I ELAVL3 ELMOD1 EMC4 EMC7 EMC8 ENAH ENO1 EPHA5 EPHA6 EPM2A ERAL1 ERLIN1 ESCO1 ESF1 ESYT2 EVI5 EWSR1 EXOC5 EXOSC1 FAF1 FAIM FAM131A FAM241B FAM76A FAM89B FANCE FBXL15 FBXL16 FBXL5 FBXL6 FCHO2 FGF20 FGFBP3 FMN1 FNDC4 FNDC9 FNIP1 FRAT2 FURIN FXYD1 GAL3ST3 GALNS GAS2L1 GFRA4 GGPS1 GIGYF1 GK GK3 GLE1 GLS2 GMCL1 GMCL2 GNAS GNB2 GNG3 GOLGA7B GPBP1 GPCPD1 GPHN GPR137C GPR155 GPS1 GRIA2 GRIK2 GRIN1 GRIN2B GRM5 GSTCD GSTZ1 GTF2H1 GTF2H4 GTPBP2 GTPBP3 GUCY1A2 GUF1 GYPA GYPB GYPE HAGH HCN1 HECTD2 HECW2 HES1 HGH1 HNRNPH3 HNRNPK HNRNPLL HOOK2 HPCA HTR1F HTRA2 HYAL1 HYPK IDH3B IFNGR2 IKZF5 IL27 IMPACT INSM1 INTS2 INTS6 INTS6L IQCB1 IRAK1 IRF2BP2 ISCA2 ISCU ITFG1 ITM2B ITM2C ITPKA IVD JADE3 JAGN1 JPT1 JTB JUNB KANK3 KANSL1L KCND2 KCNH3 KCNH7 KCNIP4 KCNJ3 KCNQ5 KCNT2 KCTD16 KCTD18 KDM2A KDM4C KDM6B KHSRP KIAA0825 KIAA1328 KIN KLHL15 KLHL7 KPNA3 KRAS KRIT1 KRT222 LAMTOR3 LANCL2 LAS1L LCA5 LCORL LDB1 LEKR1 LEMD3 LETM2 LIN7B LLGL1 LMBR1 LMTK3 LNPEP LNPK LRBA LRFN5 LRRC10B LRRC59 LRRC7 LRRCC1 LSAMP LSM5 LUC7L2 LUZP2 LY6H LYRM9 MAFG MAGI2 MAGI3 MAIP1 MAN1A1 MAPK8 MASP1 MAST2 MAST3 MATR3 MBD6 MBLAC2 MDGA2 MED10 MED25 MED4 MEGF9 MEMO1 METTL23 MEX3B MEX3C MFAP1 MFSD11 MGAT4C MICU3 MINDY3 MLF2 MLIP MLLT11 MNAT1 MORF4L2 MPHOSPH8 MRI1 MRPL2 MRPL27 MRPL4 MRPL41 MRPL43 MRPL47 MRPL52 MRPL53 MRPS18C MRPS26 MSRB2 MTF2 MTHFD1L MTMR1 MTX2 MUC3A MVP MYLIP MYO1C MYO9A NAA15 NAGK NAPG NAV3 NAXE NBEA NCAPD2 NDFIP1 NDFIP2 NDOR1 NDRG3 NDRG4 NDUFA11 NDUFA13 NDUFAF3 NDUFAF7 NDUFB11 NDUFB3 NDUFC2 NELFB NENF NEUROD2 NEUROD6 NEXMIF NFAT5 NIPBL NLE1 NLGN2 NPAT NPB NPDC1 NPPC NPTX2 NR2C2 NR4A1 NRG3 NRG4 NRN1 NSG1 NSMAF NT5C NTMT1 NUDCD2 NUP54 NYAP2 OCA2 ORC4 OSBP OTOGL OVGP1 OXCT1 P3H3 PABPC1 PABPC3 PABPC4 PABPN1 PAN3 PARD6A PARP12 PAXX PCBP2 PCF11 PCGF2 PCSK2 PCYOX1L PCYT2 PDCD4 PDE3B PDGFB PDZD4 PELI1 PER1 PET100 PEX2 PEX6 PFAS PFKL PFN1 PHC3 PHF14 PHF8 PIANP PIAS1 PIAS4 PICALM PIP5K1C PISD PITHD1 PJA2 PKDCC PKN2 PKP2 PLA2G3 PLPPR4 PNKP PNMA3 PNN PNPT1 PNRC2 POLR2A POLR2G POLR2H POLRMT POU3F1 PPIG PPM1G PPP1R1A PPP3CB PPP3R1 PRELID3A PRKCI PRKN PRPF38B PRPF40A PRR7 PRSS36 PSENEN PSMA3 PSMA4 PSMD14 PSPC1 PTBP2 PTBP3 PTGR2 PTPN12 PTPN4 PTPRJ PTPRQ PUF60 PURA PUSL1 PYCR2 QTMAN R3HDM1 RAB28 RAB34 RAB5B RAB5IF RABAC1 RAD17 RAD18 RAD23A RAD51AP2 RALYL RAMAC RAMACL RAMP1 RANBP17 RAP1A RAPH1 RASL10A RASL11A RASL11B RBIS RBM12B RBM15 RBM26 RBM3 RBM39 RBX1 RCCD1 RCHY1 RDH14 RDM1 RELCH REM2 REPS1 RER1 REV1 RFX7 RGS14 RHBDL1 RHOT2 RIMS2 RMND5A RNASEH2A RNASEK RNF103 RNF138 RNF207 RNGTT RNPEP RNPEPL1 RNPS1 ROBO2 RPA3 RPP30 RPRML RPS6KL1 RSRC1 RSRP1 RTBDN RTN4R RXYLT1 S100PBP SAMTOR SBDS SCHIP1 SCMH1 SCN1A SCN3B SDF2 SDHD SEC22B SEC62 SELENOF SELENOK SETD3 SETD4 SETD5 SEZ6 SGCB SH2D3C SH3RF1 SHISA4 SIGMAR1 SINHCAF SIRAL2 SLC16A11 SLC24A3 SLC24A5 SLC25A22 SLC25A23 SLC25A3 SLC25A42 SLC25A51 SLC25A52 SLC26A8 SLC2A8 SLC35A1 SLC35B1 SLC35F5 SLC6A15 SLC6A6 SLC71A2 SLC7A6 SLC7A6OS SLF1 SLMAP SLX1A SLX1B SMIM8 SMPD3 SNF8 SNRPB SNRPF SNX10 SNX13 SNX15 SOD2 SOWAHA SOX12 SPACA6 SPAG6 SPATA7 SPCS1 SPINK8 SPRN SPRTN SRA1 SRGAP1 SRP9 SRSF1 SRSF11 SRSF2 SRSF5 SRSF7 SRSF8 SSNA1 STAG1 STMN3 STRADA STRN3 STXBP5 STXBP5L SUSD6 SVOP SYN2 SYNDIG1 SYNGR3 SYT16 SYT4 SYTL2 SYVN1 TAF15 TAFA1 TAOK1 TBC1D1 TBC1D12 TBC1D32 TBC1D5 TBP TBPL1 TCF12 TCF4 TEX14 TFDP1 TFRC THAP3 THOC1 THOC7 THPO THYN1 TIA1 TIAL1 TIMM10B TIMM9 TM2D1 TM2D2 TMED9 TMEM107 TMEM126A TMEM128 TMEM150A TMEM158 TMEM165 TMEM186 TMEM200A TMEM218 TMEM230 TMEM232 TMEM256 TMEM42 TMEM59L TMEM60 TMEM68 TNPO3 TOM1 TOMM22 TOP2B TOR2A TRA2B TRAFD1 TRIM2 TRIM23 TRIM24 TRIM35 TRIM46 TRIQK TRMT10A TRNP1 TRPC1 TSC22D2 TSEN15 TSFM TSPAN13 TSPAN31 TSR3 TSSC4 TTC19 TTC38 TUBG2 TUT4 TXNIP U2AF1 UAP1 UBA6 UBE2G1 UBE2N UBE3A UBR3 UBR7 UBXN2B UCKL1 UIMC1 ULK2 UNC13D UNC50 UPK3BL1 UPK3BL2 URI1 USP25 USP32 USP53 USP6 UTY UVSSA VAMP3 VBP1 VMA21 VPS13B VPS29 VPS50 VPS54 VSTM2B VSTM2L VSTM5 VXN WAC WAPL WASF1 WASHC3 WDR47 WDR73 WNT4 WSB1 WSB2 WTIP XKR4 XPO4 YIPF4 YTHDF3 ZBTB11 ZBTB25 ZC3H12B ZC3H6 ZC3H8 ZCCHC12 ZCCHC18 ZCCHC7 ZDHHC12 ZDHHC8 ZFAND2B ZFP37 ZFR ZMYM2 ZNF169 ZNF213 ZNF233 ZNF239 ZNF260 ZNF263 ZNF280C ZNF281 ZNF286A ZNF34 ZNF346 ZNF367 ZNF408 ZNF436 ZNF483 ZNF638 ZNF654 ZNF697 ZNF711 ZNF740 ZNF839 ZRANB1 ZRANB3 ZSWIM1 ZSWIM5 ZSWIM6 ZSWIM7

Column: mmc3.xlsx-Suppl_Table_S2-Unnamed_16
Genes (1103): AAGAB ABCA9 ABCC5 ABLIM1 ABTB2 ACOT11 ACOT7 ACSBG1 ACSL3 ACSS2 ACSS3 ACTB ACTG1 ADAMTS17 ADAMTS2 ADAP1 ADARB2 ADCY1 ADCY10 ADCYAP1R1 ADD2 ADGRA1 ADGRA3 ADGRB1 ADGRV1 AFAP1L2 AFDN AFF3 AFG1L AGAP1 AGAP3 AGMO AIG1 AKAP7 AKAP8L AKAP9 ALAS2 ALDH1A1 ANAPC5 ANGPT2 ANGPTL2 ANGPTL7 ANKH ANKRD22 ANKRD23 ANKRD44 ANKRD55 ANKRD6 ANO6 AOX1 AP2A1 AP3D1 APBA1 APBA2 APBB1IP APCDD1 APLP2 APP APPL2 AQP4 ARFGEF3 ARHGAP20 ARHGAP26 ARHGAP31 ARHGAP6 ARHGEF25 ARID1B ARL4C ARNT2 ARPP21 ASAP1 ASH1L ASIC2 ASTN1 ASTN2 ATAD3A ATP10B ATP11C ATP13A2 ATP13A4 ATP1A1 ATP1A2 ATP1A3 ATP1B1 ATP2A2 ATP2B2 ATP2B4 ATP6AP1 ATP6V0A1 ATP6V0B ATP8A1 ATP8A2 ATP9A ATRIP ATRNL1 ATRX ATXN2 ATXN7L1 AUTS2 B4GALT1 BANP BAZ2B BCAS1 BCL2 BFSP2 BIN1 BMP6 BOLA2 BOLA2B BRD7 BRSK2 BSN BTAF1 BTBD3 BTBD8 BTBD9 C16orf90 C1QL2 C4orf50 C8orf34 C8orf88 CA10 CABIN1 CABLES1 CACNA1C CACNA1E CACNA1F CACNG3 CADM3 CALD1 CALM1 CALN1 CALR CAMK1D CAMK2A CAMK2B CAMK2G CAMTA1 CANX CBS CCDC136 CCDC141 CCDC30 CCDC6 CCDC66 CCDC73 CCDC93 CCNB1IP1 CCNB2 CCNL2 CCSAP CD180 CD24 CD38 CD81 CD99L2 CDC37L1 CDC42BPB CDH13 CDH19 CDH23 CDK6 CDK8 CDS1 CELF4 CELSR2 CEP290 CFAP44 CFDP1 CGRRF1 CHCHD10 CHCHD2 CHD3 CHD5 CHD7 CHD9 CHGA CHGB CHN2 CHRM2 CHRNB1 CHST11 CIITA CLDN10 CLEC16A CLPTM1 CLSTN1 CLSTN2 CLSTN3 CMIP CMSS1 CNMD CNOT1 CNOT10 CNST CNTN2 CNTN4 CNTNAP4 COA3 COBL COBLL1 COL12A1 COL26A1 COPS6 CORO2B COX5B COX7C COX8A CP CPE CPED1 CPLANE1 CPQ CPSF4L CREB5 CRTAC1 CSMD2 CSNK2A1 CSNK2A3 CSPG4 CSRP1 CSRP2 CTIF CTNNA3 CTSB CTSD CUX1 CUX2 CX3CR1 CXCL12 CYFIP2 CYP46A1 DAAM1 DAAM2 DAB2 DCTN1 DCUN1D5 DDAH1 DDHD1 DDX17 DDX23 DDX27 DDX41 DDX46 DDX5 DENND5A DEXI DGLUCY DHCR24 DHRS3 DIP2B DISP2 DKK3 DLG1 DMC1 DMTF1 DNAH7 DNAH8 DNAJB6 DNAJC3 DNER DNM2 DNM3 DOCK1 DOCK10 DOCK11 DOCK2 DOCK9 DOK5 DOP1B DPF3 DPP10 DPP6 DRC1 DRC10 DRC9 DSCAM DSCAML1 DSEL DSP DST DTNA DUSP11 DYM DYNC1H1 DYNC2H1 DYRK1B ECE2 EDRF1 EFNA5 EFNB2 EGFR EHD4 EIF4G2 ELK3 ELMO1 ELN ELOVL1 EML1 EMP2 ENDOD1 ENHO ENPP2 ENTPD1 EPB41 EPB41L2 EPHB1 EPS8 ERBB4 ERBIN ERP29 ETNK1 ETV6 EVI2A EZH1 EZR F3 FABP5 FABP7 FADS2 FAIM2 FAM107A FAM163A FAM193B FAM50A FANCC FAP FARP1 FAU FBH1 FBLN1 FBLN2 FBXO34 FGD6 FGF1 FGFR2 FHOD3 FILIP1L FNBP1 FNDC3B FNDC8 FOXN3 FOXO1 FRMD4A FRMD5 FRMPD1 FSTL4 FUT9 FXR1 FYCO1 FZD3 GABBR2 GABRA6 GAD1 GALNT11 GALNT14 GALNT17 GALNT18 GALNT2 GAPDH GAS7 GFOD1 GFRA2 GGACT GINS2 GLDC GLG1 GLI2 GLI3 GLIS3 GLP1R GLP2R GLUL GNAO1 GOLGA1 GOLGA4 GPAT3 GPC6 GPI GPR162 GPR26 GPR34 GPR68 GPRASP1 GPRASP3 GRAMD1B GREM2 GRHL2 GRIA1 GRIK3 GRIK4 GRINA GRM1 GRM4 GSAP GSE1 GSG1L GTF2I GULP1 HACD3 HAP1 HAS1 HBS1L HDAC4 HDAC8 HDLBP HECTD1 HECTD4 HEPACAM HERC2 HIPK4 HIVEP2 HIVEP3 HMCN1 HNRNPR HNRNPU HPGDS HSP90AA1 HSP90AB1 HSP90B1 HSPA12A HSPA4L HSPA5 HSPH1 HTRA1 HYOU1 ICA1 ICE1 ID4 IDE IDH3G IFT172 IGF1R IGF2BP3 IGF2R IGFBP5 IGFBP7 IGFBPL1 IGSF21 IGSF8 IKZF1 IL18 IL1R1 IL4 INPP5D IQSEC1 ITGA10 ITGA9 ITGB5 ITGB8 ITPK1 ITPR1 ITPR2 JAKMIP3 JAZF1 KALRN KANK1 KBTBD11 KCNA1 KCNAB2 KCNB1 KCNC1 KCND3 KCNH1 KCNJ6 KCNK1 KCNK13 KCNMA1 KCNMB2 KCNN3 KCNQ2 KIAA1217 KIAA1549L KIAA1671 KIF13B KIF1A KIF26B KIF3A KIF5C KIRREL3 KITLG KLC1 KLHL29 KLHL3 KLK12 KMT2A KSR1 KSR2 L3MBTL1 L3MBTL3 LAMA2 LAMC2 LAMP1 LARS2 LBH LIMCH1 LINGO1 LINGO2 LONRF2 LPAR1 LPIN2 LRFN2 LRMDA LRRC4 LRRFIP1 LRRFIP2 LRRN1 LRRN2 LRRN3 LRRTM3 LTBP1 LTBP3 LTN1 LYN LYPD6 MACF1 MAF MAGI1 MAML2 MAML3 MAN1C1 MAP1A MAP2 MAP3K1 MAP3K4 MAPK8IP3 MAPK9 MAPRE2 MARCKS MARK1 MBP MCC MCF2L MCPH1 MCTP1 MDN1 MEAF6 MED12L MED13L MED27 MEF2C MEGF10 MEGF11 MEIS1 MERTK METAP2 MGAT5 MICAL2 MICAL3 MICU1 MIEN1 MMP15 MMP19 MOB3B MOXD1 MPDZ MRAP2 MROH1 MRPL34 MRPS5 MRTFB MSI2 MT-ATP6 MT-ATP8 MT-CO1 MT-CO2 MT-CO3 MT-CYB MT-ND1 MT-ND2 MT-ND3 MT-ND4 MT-ND4L MT-ND5 MT-ND6 MT3 MTA3 MTSS2 MTUS1 MYCBP2 MYLK MYO10 MYO5A MYO9B MYOM1 MYT1L NAA60 NAAA NAT8 NAV2 NCALD NCAM1 NCEH1 NCF2 NCOR2 NDRG2 NDUFB7 NECAB3 NEDD4 NEDD4L NEGR1 NEK7 NFASC NFE2L1 NFE2L2 NFIA NHS NHSL1 NKD1 NME7 NOS1 NOS1AP NOTCH1 NOTCH2 NOTCH3 NOXRED1 NPAS2 NPAS3 NPC2 NPNT NRCAM NREP NRG2 NRP2 NRXN2 NT5DC3 NTF3 NTRK2 NTRK3 NTSR2 NUCLEOLIN NUDT5 NVL NWD2 NXF1 NXN NXPH1 OAZ3 OGT OLFM3 OPRM1 ORAI1 OS9 OSBP2 OSBPL1A OTUD5 OTULIN P2RY12 PACSIN2 PAK1 PALM2AKAP2 PAPOLA PARD3 PARD3B PAXBP1 PBX1 PBXIP1 PCDH1 PCDH15 PCDH8 PCDHGA7 PCNX2 PCP4 PCSK6 PDE3A PDE7B PDGFD PDIA3 PDIA4 PDIA6 PDZD2 PDZK1 PDZRN3 PEAK1 PEBP4 PELI2 PFKP PHACTR1 PHACTR2 PHACTR3 PHACTR4 PHF20L1 PHF21A PHKA1 PHLDB2 PHYHD1 PHYHIPL PIGK PITPNM2 PKNOX2 PKP4 PLA2G4A PLAGL1 PLCB4 PLCD4 PLCE1 PLCG1 PLCL1 PLD1 PLD3 PLD5 PLEKHA6 PLOD1 PLP1 PLPP3 PLPP4 PLPPR3 PLS3 PLXDC2 PLXNA2 PLXNA4 PLXNB2 PNISR POFUT2 POLB PPFIA1 PPFIA4 PPIB PPM1H PPP1R12B PPP1R9A PPP2R2C PPP6R2 PRCD PRDM15 PRDM16 PRDM2 PRDM5 PRICKLE2 PRKACB PRKAG2 PRKAR1B PRKCB PRKCE PRKCQ PRKD1 PRKD3 PROX1 PROX2 PRPF39 PRPSAP1 PRR16 PRRC2C PRRX1 PSAP PSMB4 PTCHD4 PTPN2 PTPRA PTPRF PTPRM PTPRN PTPRN2 PTPRO PWWP3A PXDC1 PXK RAB11FIP4 RAB31 RAB3C RAB4A RAB6B RAB7A RAI1 RAI14 RALGPS1 RANBP3L RAP1GAP2 RAPGEF1 RAPGEF3 RASGEF1B RASGRF2 RBFOX2 RBFOX3 RBM25 RBM28 RBM33 RBM5 RBMS3 RCAN2 REC114 RELN RESP18 REXO4 RFTN2 RGCC RGL1 RGS10 RGS12 RGS17 RGS6 RGS7 RGS7BP RGS9 RGSL1 RIMBP2 RIT2 RNASET2 RNF20 RNPC3 ROMO1 RORA RORB RPH3A RPL11 RPL13A RPL18A RPL19 RPL23 RPL24 RPL27 RPL28 RPL31 RPL34 RPL35A RPL36A RPL37 RPL37A RPL38 RPL39 RPL7A RPL8 RPLP2 RPS10 RPS11 RPS14 RPS16 RPS19 RPS20 RPS21 RPS23 RPS25 RPS26 RPS27A RPS29 RPS3 RPS5 RPS6KA2 RPS6KC1 RPS8 RPS9 RPTOR RRBP1 RREB1 RTL6 RUFY2 RYR2 SAFB SAFB2 SAT1 SCARA3 SCD SCN8A SCUBE3 SDK2 SDS SEC24B SEL1L SEMA3C SEMA5A SEMA6D SETBP1 SEZ6L SEZ6L2 SFMBT2 SFPQ SFSWAP SGSM1 SH2D4B SH3RF3 SHANK1 SHANK2 SHISA9 SHTN1 SIAH3 SIK3 SIPA1L2 SLC10A7 SLC12A5 SLC15A3 SLC16A7 SLC1A2 SLC1A3 SLC22A14 SLC22A23 SLC25A12 SLC25A18 SLC2A13 SLC35F3 SLC39A10 SLC39A11 SLC39A12 SLC39A6 SLC3A1 SLC4A3 SLC4A4 SLC5A3 SLC6A1 SLC6A17 SLC8A2 SLC8A3 SLCO3A1 SMARCA2 SMARCA4 SMG1 SMO SNAPC1 SNCAIP SNPH SNRNP70 SNTB2 SNX12 SORBS1 SORCS2 SORL1 SORT1 SOX5 SOX6 SPARCL1 SPCS3 SPECC1 SPG7 SPINK9 SPOCK1 SPRED2 SPTBN1 SPTBN2 SPTBN4 SRD5A1 SREBF1 SRGAP3 SRRM2 SRRM3 SRRM4 SRRT SSBP2 ST18 ST3GAL5 ST3GAL6 ST8SIA3 ST8SIA5 STAR STAU2 STEAP3 STK38 STOX2 STX18 STX2 STXBP6 SULF1 SUSD4 SV2A SV2B SV2C SVIL SYCP2 SYN3 SYNE1 SYNGAP1 SYNPR SYNRG SYP SYT11 SYT2 SYT9 SYTL5 TACC1 TACC2 TACR3 TAGLN TARDBP TATDN1 TBCE TBXAS1 TCERG1L TCF25 TCF7L1 TCF7L2 TCIRG1 TENM1 TENM2 TENM4 TGFA TGFBR1 THADA THRSP TIAM1 TIAM2 TIMM8B TIMP2 TIMP3 TLN2 TMEFF2 TMEM108 TMEM132B TMEM163 TMEM164 TMEM181 TMEM234 TMEM255A TMEM35A TMEM47 TMEM63B TNC TNIK TNR TNRC6C TNS2 TNS3 TOPAZ1 TOR3A TPST1 TPT1 TRANK1 TRAPPC10 TRHR TRIM66 TRIM9 TRIO TRIOBP TRO TRPM3 TRRAP TSC2 TSC22D3 TSHZ1 TSHZ2 TSHZ3 TSPAN18 TSPAN2 TSPAN7 TSPAN9 TSPYL4 TTC14 TTC28 TTC4 TTC7B TUB TUBA1A TUBA1B TUBGCP2 U2SURP UBA5 UBASH3B UBB UBC UBR2 UBR4 UBR5 UGGT1 ULK4 UNC5D UPP2 UQCR10 UQCR11 USP13 USP29 USP33 USP48 USP50 UTP20 UTRN UVRAG VANGL2 VGLL3 VPS13C VPS13D VPS41 VSNL1 VTI1A VWC2L WDFY3 WDR43 WIPF1 XKR6 XPNPEP1 XPO5 XPR1 XRCC6 XRN2 ZBTB16 ZCCHC24 ZCCHC8 ZDHHC14 ZDHHC22 ZDHHC23 ZFHX3 ZFPM2 ZHX2 ZMIZ1 ZMYM1 ZMYM6 ZMYND8 ZNF385B ZNF521 ZNF532 ZNF536 ZNF804B ZNF827 ZRANB2 ZWINT ZYG11B ZZEF1

Column: mmc3.xlsx-Suppl_Table_S2-Unnamed_40
Genes (64): ADAMTS16 ARHGAP22 ATG16L2 CAMK1D CDH23 CDK8 CHD9 CLIP1 CLU CMSS1 CSF1R CYTH1 DDX5 DIP2B DOCK10 DOCK8 DST ELMO1 EPB41L2 FAT3 FCHSD2 GFM2 GNAS HSP90AB1 IL6ST ITGB5 LARS2 LDLRAD4 LYN MACF1 MAML2 MAN1C1 MAP4K4 MGAT5 MYO18B MYO1D NAV2 NAV3 NUMB OLFML3 PLXDC2 PLXNA4 PRKCE PTGDS PTPRM RAPGEF5 RASGRP3 SAFB2 SCG5 SMAP2 SNX29 SPARC SRGAP2 SRRM2 TBXAS1 TG TMCC3 TMEM135 TMEM44 TNRC18 TTC28 WASF2 ZFHX3 ZNF652

Column: mmc3.xlsx-Suppl_Table_S2-Unnamed_49
Genes (152): ADCY2 ALCAM AMPH ANG APBA2 APOE ATRAID ATRNL1 B2M BST2 C1QA C1QB C1QC CACNB4 CD14 CD300C CD47 CD52 CD53 CEBPB CELF4 CHN1 COXFA4 CSMD2 CST3 CTSS CYBA DDX60 DYNC1I1 EIF2AK2 EPSTI1 ERBB4 FAU FCER1G FCGR1A FKBP2 FRMD5 GABRA2 GABRB2 GABRG3 GALNT18 GNAO1 GPR34 HECW2 HERC6 HEXB HLA-DMA HOMER1 IFI16 IFITM1 IFITM2 IFITM3 ITM2B ITPR1 KHDRBS2 KIF21A KIRREL3 LGALS3BP LGMN LTC4S LY6E MAPT NALCN NDUFA13 NKAIN3 NLRC5 NRM OTULINL PAK3 PAM PARP14 PDE1A PPIB PRICKLE1 PSENEN PYHIN1 RAPGEF4 RBFOX2 RER1 RNASE4 RNASET2 RNF130 RNF213 RPL13 RPL13A RPL18A RPL19 RPL21 RPL23 RPL24 RPL27A RPL30 RPL35A RPL39 RPLP2 RPS11 RPS14 RPS15 RPS16 RPS18 RPS21 RPS23 RPS25 RPS27A RPS28 RPS29 RPS3 RPS3A RPS9 RSRP1 RTP4 SAMD12 SCN8A SEC62 SERINC3 SGCZ SH3GL2 SHISA6 SLFN12 SLFN12L SLFN13 SLFN5 SNAP91 SOBP SOX5 SP140 SPHKAP SPTBN1 SRGN SSR4 STAT1 STAT2 THRB TIMP2 TMED2 TMEM132B TMEM37 TMEM86A TMSB4Y TOMM20 TOR3A TPT1 TREM2 TRIM5 TYROBP UNC50 UNC93B1 USP18 WASF1 XAF1 XYLT1 ZC3HAV1

Column: mmc7.xlsx-Suppl_Table_S6-Unnamed_2
Genes (27): ABCC5 ACTB ACTG1 ADGRV1 AGAP1 AKAP9 AP3D1 ATP1A2 ATP1A3 AUTS2 BAZ2B BRSK2 CACNA1E CAMK2B CD99L2 CDH23 CDK8 CNOT1 DOCK10 DOCK8 HNRNPR NAV3 PHKA1 PTPRM SHANK2 SLC12A5 TNRC18

Column: mmc10.xlsx-Suppl_Tables_S9-Unnamed_6
Genes (19): BCL2A1 CCL2 CD9 IFI16 IFI35 IFITM3 IRF1 IRF7 MARCKS N4BP1 PARP12 PHF11 PML RERE SLC1A1 SPSB1 STAT2 TAP1 TCF7L2

Column: mmc11.pdf-8-TCF7L2_1
Genes (11): CCL2 CD9 IFI35 IRF1 IRF7 MARCKS N4BP1 PARP12 PML RERE SLC1A1
